Paper: PMC10140023
Gene lists read by software from the paper's tables and supplementary files (Rummagene). Names were converted to human gene symbols, whatever the organism studied; row order is not kept.

Column: 41467_2023_38160_MOESM6_ESM.xlsx-Fig_4g-Unnamed_0
Genes (6): CDK4, DDX18, HNRNPU, MYC, POLD1, PSMC4

Column: 41467_2023_38160_MOESM6_ESM.xlsx-Fig_7f-Unnamed_0; 41467_2023_38160_MOESM6_ESM.xlsx-Fig_7g-Unnamed_0
Genes (5): CDC45, CDK4, HNRNPU, POLD1, PSMC4

Column: 41467_2023_38160_MOESM6_ESM.xlsx-Fig_S5a-Unnamed_0
Genes (25): CDC45, CDK4, CSTF2, DDX18, HNRNPA2B1, HNRNPU, HPRT1, IFRD1, MYC, NCBP1, NOP56, ODC1, PGK1, POLD1, PPM1G, PSMA2, PSMC4, PSMD14, RANBP1, SF3A1, SRSF3, TRA2B, UBA2, USP1, XPOT

Column: 41467_2023_38160_MOESM6_ESM.xlsx-Fig_S9e-Unnamed_0
Genes (5): CDK4, DDX18, MYC, POLD1, PSMC4

Column: 41467_2023_38160_MOESM3_ESM.xlsx-Sheet1-Supplementary_Data_1_DEGs_analysis_and_correlation_analysis_related_POLD1_top_100
Caption: To understand the mechanism of the downstream effect of POLD**1**  Supplementary Dataset 1
Genes (99): ABCF2, ALYREF, ANAPC5, AUNIP, C19orf47, CALM2, CCDC34, CDC45, CDC6, CDK4, CEP128, CLSPN, COA7, COMMD2, COPS3, CSTF2, CTPS1, DDX39A, DHX35, DHX9, DNAJC7, DNAJC9, DSCC1, EBNA1BP2, EIF4A3, ENO1, EWSR1, EXO1, FAF1, FEN1, FERRY3, FUS, GINS1, GPATCH4, GTF2E1, HAUS2, HNRNPA2B1, HNRNPK, HNRNPM, HNRNPU, HPRT1, JMJD6, LONP1, LYAR, MAGOHB, MCMBP, MED22, MRGBP, MRTO4, MTHFD1, NCBP1, NDE1, NOP56, NSUN2, NUDCD1, NUP62, NVL, PAICS, PDCD2L, PDXP, POLA1, POLD1, PPM1G, PRMT5, PSMA2, PSMD14, QSOX2, RAD51D, RAD54L, RALA, RANBP1, RRP15, SAAL1, SEC61A1, SF1, SLC25A5, SMC2, SRRT, SRSF3, STIP1, STMN1, STOML2, SUB1, TAF5, TAF6, TIPIN, TMEM201, TOMM40, TOMM5, TOP2A, TPM3, TRA2B, TXLNA, UBA2, UBE2V2, USP1, XPO6, ZCCHC17, ZNF473
